Paper: PMC2644174
Source: Rummagene, which extracts columns of genes from supplementary tables. Genes are given as human symbols even where the study used another organism, and not in the table's order.

Column: msb200875-s4.xls-Supplementary_Table_2-Unnamed_1
Caption: Supplementary Table III - Workflow sensitivity
Genes (10): CCT2 CCT3 CCT4 CCT5 CCT6A CCT7 CCT8 PPP2CA PPP2R1A PPP2R2B

Column: msb200875-s9.xls-Supplementary_Table_VIII-Unnamed_0; msb200875-s7.xls-Supplementary_Table_VI-Unnamed_1; msb200875-s8.xls-Supplementary_Table_VII-Unnamed_0
Caption: Supplementary Table VIII - Observed literature evidence for protein protein interactions identified in this study
Genes (11): MOB4 PPME1 PPP2CA PPP2CB PPP2R1A PPP2R2A PPP2R2B PPP2R2C PPP2R2D PPP4C PTPA

Column: msb200875-s9.xls-Supplementary_Table_VIII-Unnamed_1
Caption: Supplementary Table VIII - Observed literature evidence for protein protein interactions identified in this study
Genes (67): ANKLE2 ATAD3B ATXN2L BAG2 CAPZB CCDC6 CCT2 CCT3 CCT4 CCT5 CCT6A CCT7 CCT8 CDCA4 CTTNBP2 CTTNBP2NL DMAP1 DSP DYNLL1 FGFR1OP2 IER5 IGBP1 MOB4 MTCL1 MTREX MYO9A PFDN2 PFDN5 PFDN6 PPFIA1 PPME1 PPP2CA PPP2CB PPP2R1A PPP2R1B PPP2R2A PPP2R2D PPP2R5C PPP2R5D PPP2R5E PPP4C PPP4R1 PPP4R2 PPP4R3A PPP4R3B PPP4R4 PRR14 PRR14L RBM7 S100A9 SERTAD4 SGO1 SIKE1 SKA1 SKA2 SKA3 SLMAP STK26 STRIP1 STRIP2 STRN STRN3 STRN4 TCP1 VBP1 ZBTB21 ZCCHC8

Column: msb200875-s3.xls-Supplementary_Table_II-Unnamed_1
Caption: Supplementary Table II - List of contaminant proteins observed in SH-eGFP control purifications
Genes (83): ACACA ACTA2 ACTB ADAMTS4 ALB APCS CAD CALD1 CHD9 CRAMP1 CUL1 DCD DST EEF1A1 EEF1A2 EIF4G3 FBXO31 FOXO1 H1-2 H1-3 H1-4 HRNR HSPA2 HSPA5 HSPA8 HSPA9 IRS4 ISYNA1 KCNE1 KDM3A KIF13B KRT1 KRT10 KRT14 KRT16 KRT2 KRT4 KRT5 KRT6B KRT6C KRT77 KRT9 MRTFA MTCH1 MYL6B NCAPG2 NSD1 P2RX5 P4HA2 PIGR PRSS1 RALGAPA2 RPL21 RPL23 RPL23A RPL26L1 RPL35 RPL38 RPS14 RPS18 RPS23 RPS25 RPS27 RPS27A RPS8 S100A7 S100A8 SKP1 SLC25A3 SLC25A5 STX6 TBC1D4 TTC24 TUBA1A TUBA1B TUBA1C TUBA4A TUBB TUBB4B UPF1 VIM WNT2 ZNF536

Column: msb200875-s2.xls-Tabelle1-Unnamed_2
Caption: Supplementary Table I - List of all protein identifications from a double affinity purification (EH) and a single affinity purification (ES) using PPP2R2B as a bait
Genes (158): ACACA ACTB ALB ANXA2 ATXN2L BAG2 C1QBP CAD CAPZA1 CAPZB CCAR2 CCT2 CCT3 CCT4 CCT5 CCT6A CCT7 CCT8 CDC42 CDCA2 CDCA4 DAZAP1 DCD DDX17 DDX21 DDX3X DDX6 DSG1 DSP ECH1 EEF1A1 EEF1A2 EEF1B2 ELAVL1 GRPEL1 H1-4 HBB HCFC1 HCFC2 HNRNPA2B1 HNRNPF HNRNPH1 HNRNPK HNRNPL HNRNPU HRNR HSP90AA1 HSPA5 HSPA6 HSPA8 HSPA9 HSPD1 IQGAP1 IRS4 JUN JUP KPNB1 KRT1 KRT10 KRT14 KRT16 KRT2 KRT31 KRT32 KRT33B KRT5 KRT6A KRT6B KRT78 KRT81 KRT85 KRT9 KYAT3 LSM12 MAP7 MATR3 MCCC1 MCCC2 MCM5 MKI67 MRPL12 MRPS27 MTCL1 MTREX MYO9A NUFIP2 OGT PABPC1 PC PCCA PCCB PCMT1 PPP2CA PPP2CB PPP2R1A PPP2R1B PPP2R2B PPP4C PRDX1 PRDX3 PRDX4 PRPF40A PRSS1 PSD4 PTK2B R3HCC1 RAN RBM25 RBM7 RECQL4 RPL11 RPL12 RPL14 RPL17 RPL19 RPL21 RPL23 RPL24 RPL30 RPL4 RPL6 RPL7A RPLP0 RPLP1 RPLP2 RPS11 RPS14 RPS23 RPS27 RPS27L RPS4X RPS6 RPS8 S100A7 S100A8 S100A9 SERBP1 SERTAD4 SGO2 SIK2 SKA1 SKA2 SKA3 SMC4 SUGP2 TCP1 TMPO TRIM28 TUBA1B TUBA1C TUBB TUBB4B TUFM VIM YBX1 YWHAE ZC3HAV1 ZCCHC8

Column: msb200875-s7.xls-Supplementary_Table_VI-Unnamed_4
Caption: Supplementary Table VI - List of identified protein-protein interactions
Genes (100): ADARB1 ANKLE2 ATAD3A ATAD3B ATXN2L BAG2 CAPZB CCDC6 CCT2 CCT3 CCT4 CCT5 CCT6A CCT6B CCT7 CCT8 CDCA4 CEP350 CEP43 CTTNBP2 CTTNBP2NL DMAP1 DSG1 DSP DYNLL1 EEF1A1 FABP5 FGFR1OP2 GAPDH HSPD1 IER2 IER5 IGBP1 JUN KPNB1 LPP MOB4 MTCL1 MTREX MYH10 MYH9 MYO9A MYOCD NFKB1 PABIR1 PFDN2 PFDN5 PFDN6 PPFIA1 PPME1 PPP2CA PPP2CB PPP2R1A PPP2R1B PPP2R2A PPP2R2B PPP2R2D PPP2R5C PPP2R5D PPP2R5E PPP4C PPP4R1 PPP4R2 PPP4R3A PPP4R3B PPP4R4 PRPH PRR14 PRR14L RBM7 S100A9 SERTAD4 SGO1 SIKE1 SKA1 SKA2 SKA3 SLC25A3 SLC25A31 SLMAP STK26 STRIP1 STRIP2 STRN STRN3 STRN4 TCP1 TDRD1 TRIM28 TRMT1L TUBA3C TUBA4A TUBA8 TUFM VBP1 WDR81 ZBTB21 ZC3HAV1 ZCCHC8 ZNF136

Column: msb200875-s6.xls-Supplementary_Table_V-Unnamed_1
Caption: Supplementary Table V - Summary of all contaminant proteins removed from the protein interaction data set
Genes (49): ACACA ALB AMOTL2 CUL1 DCD EEF1A2 H1-2 H1-4 HBA2 HSPA1A HSPA5 HSPA8 HSPA9 IRS4 KRT1 KRT10 KRT14 KRT16 KRT17 KRT2 KRT5 KRT6A KRT6B KRT6C KRT9 MCCC1 RALGAPA2 RPL10L RPL11 RPL17 RPL23 RPL23A RPL24 RPS13 RPS18 RPS24 RPS25 RPS27 RPS27A RPS3 RPS4X RPS8 S100A7 S100A8 SLC25A5 TUBA1A TUBA1B TUBB TUBB4B

Column: msb200875-s5.xls-Supplementary_Table_IV-Unnamed_1
Caption: Supplementary Table IV - List of all protein identifications
Genes (151): ACACA ADARB1 ALB AMOTL2 ANKLE2 ATAD3A ATAD3B ATXN2L BAG2 CAPZB CCDC6 CCT2 CCT3 CCT4 CCT5 CCT6A CCT6B CCT7 CCT8 CDCA4 CEP350 CEP43 CTTNBP2 CTTNBP2NL CUL1 DCD DMAP1 DSG1 DSP DYNLL1 EEF1A1 EEF1A2 FABP5 FGFR1OP2 GAPDH H1-2 H1-4 HBA2 HSPA1A HSPA5 HSPA8 HSPA9 HSPD1 IER2 IER5 IGBP1 IRS4 JUN KPNB1 KRT1 KRT10 KRT14 KRT16 KRT17 KRT2 KRT5 KRT6A KRT6B KRT6C KRT9 LPP MCCC1 MOB4 MTCL1 MTREX MYH10 MYH9 MYO9A MYOCD NFKB1 PABIR1 PFDN2 PFDN5 PFDN6 PPFIA1 PPME1 PPP2CA PPP2CB PPP2R1A PPP2R1B PPP2R2A PPP2R2B PPP2R2C PPP2R2D PPP2R5C PPP2R5D PPP2R5E PPP4C PPP4R1 PPP4R2 PPP4R3A PPP4R3B PPP4R4 PRPH PRR14 PRR14L PTPA RALGAPA2 RBM7 RPL10L RPL11 RPL17 RPL23 RPL23A RPL24 RPS13 RPS18 RPS24 RPS25 RPS27 RPS27A RPS3 RPS4X RPS8 S100A7 S100A8 S100A9 SERTAD4 SGO1 SIKE1 SKA1 SKA2 SKA3 SLC25A3 SLC25A31 SLC25A5 SLMAP STK26 STRIP1 STRIP2 STRN STRN3 STRN4 TCP1 TDRD1 TRIM28 TRMT1L TUBA1A TUBA1B TUBA3C TUBA4A TUBA8 TUBB TUBB4B TUFM VBP1 WDR81 ZBTB21 ZC3HAV1 ZCCHC8 ZNF136

Column: msb200875-s8.xls-Supplementary_Table_VII-Unnamed_1
Caption: Supplementary Table VII - List of paralogues interactions
Genes (43): ANKLE2 BAG2 CCT2 CCT3 CCT4 CCT5 CCT6A CCT7 CCT8 CDCA4 CTTNBP2 CTTNBP2NL FGFR1OP2 IGBP1 MOB4 PPFIA1 PPME1 PPP2CA PPP2CB PPP2R1A PPP2R1B PPP2R2A PPP2R2D PPP2R5C PPP2R5D PPP2R5E PPP4C PPP4R1 PPP4R3A PPP4R3B PPP4R4 PRR14 PRR14L SGO1 SIKE1 SKA3 SLMAP STRIP1 STRIP2 STRN STRN3 STRN4 TCP1
